Paper: PMC12257138
Source: Rummagene, which extracts columns of genes from supplementary tables. Genes are given as human symbols even where the study used another organism, and not in the table's order.

Column: ACN3-12-1499-s001.docx-0-Unnamed_0
Genes (28): ALS2, ANG, ANO2, ANXA11, APEX1, CCNF, CEP112, CHCHD10, CHMP2B, DAO, DCTN1, ELP3, ERBB4, ERLIN2, FIG4, GRN, KIF5A, LMNB1, MAPT, MATR3, OPTN, PRPH, SETX, SIGMAR1, SPAST, SPG11, TBK1, TUBA4A
